Source: Rummagene, which extracts columns of genes from supplementary tables. Genes are given as human symbols even where the study used another organism, and not in the table's order.

Genes (242): AMZ1, THBS1, SOSTDC1, VGLL1, MYB, CACNG1, COLEC12, ZSWIM6, TH, INPP4B, GPR37L1, PCED1B, SERPINA5, MAFB, LIN7A, SPTLC2, SEMA3B, CLIP4, SEMA3G, SSTR2, FGFRL1, ATP6V1B1, SLC7A2, ABAT, TNNI2, SIAH2, ACOX2, TFF1, ATP8B3, LFNG, KCNE4, NPNT, ABCB11, CCN5, YPEL2, FHL2, BBOX1, CBLN2, KRT80, HEATR4, MICB, RARA, AGPS, TUBA3D, STC1, OSGIN1, SYT13, MAOA, CORO2A, ST3GAL1, SNX24, ADRA2A, SERPINA6, STK32B, FKBP5, STING1, SCGB1D2, MBOAT1, FCMR, NRCAM, PGBD5, NBL1, KCNK5, RAPGEFL1, LEF1, ANKRD33, CLIC6, EHD2, SYT8, GINS4, BAIAP2L2, HS3ST3A1, KRT15, SERPINA11, DHRS2, ENO2, KISS1R, SOX2, TSKU, GULP1, PBX1, CENPU, TPD52L1, CELSR2, BMF, PNMT, NVL, ARHGEF6, RBBP8, PLCE1, GAS6, IRS1, KIF5C, BCAS1, VTCN1, GRPR, PGM5, NT5DC3, ABCC5, TUBA3E, PHEX, CUEDC1, IGFBP4, THOC5, KCTD6, ELOVL2, ABCC8, AKR1C3, SLCO2A1, HERC6, CA12, MGP, HERC5, RHOD, PFKFB3, ELF3, ACKR3, SERPINA3, MAG, FADS1, CXCL12, BOK, PPM1K, ALOX5AP, EHF, RERG, CACNA1H, TIPARP, LHX4, SOX3, SLC25A25, PPM1E, CASP7, TTC21A, EEIG1, OLR1, SCUBE2, PDZK1, RAD54L, RHBDL3, ID1, SCNN1G, PARM1, CBLN1, CAP2, SEPTIN5, AP1S2, DEPTOR, STC2, ADGRF1, SGPP2, PREX1, VSTM2L, SHISA2, XRCC3, RFC4, KIF12, TIMP1, ENDOD1, ARHGAP15, GREB1, OLFM1, KCNF1, TRIB2, TGIF2, HSPB8, SPRY1, SHB, MAP6D1, SGK3, RTN1, EGLN2, MFGE8, PDLIM3, CTSD, AGR2, DHRS3, FGD3, UST, NXPH3, SPINT1, CYP2S1, ACOT4, FBXO32, LOXL4, TUBA3C, ADAMTSL5, A4GALT, PDGFD, ASB13, ANXA1, RAB31, GPR68, WNT3A, MXD1, HEY2, SEC14L2, NOD2, SUSD3, SOS1, SYBU, HSD11B2, P3H2, TNS3, SERPINB2, SCNN1B, TUBB2B, RUNX1, CLEC3A, DPYSL2, MXRA5, SEPTIN4, MANSC1, DYNLT3, TLCD3A, DOK7, LMCD1, SPINK4, ADCY1, PKIB, VAV3, SPOCD1, ARHGAP24, RND1, SLC2A14, RAMP1, PGR, CEP135, MAPT, CYP2A7, IER3, ADORA1, EGR1, FOXI1, GPRC5A, TFCP2L1, DLG2, PPP4R4, ANXA9, OLFML3, LRRC20, TMEM40
Column: 12885_2015_1819_MOESM4_ESM.xls-Additional_file_4-A_GENES_SIGNIFICANTLY_REGULATED_BY_P4_IN_COMPARISON_TO_VC_adj_P_0_01_IN_ZR75-1_CELLS

Genes (1948): TMEM45B, PDHB, KIAA0040, ATOSA, BRD2, CREB3L1, CARMIL3, RANBP3L, MICB, NIBAN2, RNF152, STARD10, FZD8, COQ8A, KLF11, LRRK2, RAB4A, MATN2, MPHOSPH6, PTPN14, PHF7, B3GALT1, NRIP1, PLXDC2, SAMHD1, ZNF260, PLEK2, ADAM15, UTP15, EFS, AUNIP, NAT1, DNAJA1, WASHC2C, SASH1, ITPKC, ZNF57, SMIM14, TNFRSF10A, FBXL20, MLKL, ATP1B1, ACSL3, CAVIN1, PARP8, RBM8A, SERPINA1, KLLN, IER5, DESI1, CRACR2B, MTMR12, PIK3R3, AHI1, SLC30A7, TMEM231, HECA, NOP2, CRK, PCDH7, TMEM139, HEXIM1, CCDC110, ERO1B, DCAF16, ADAP1, ARHGEF9, PLEKHH1, BRD8, ASB13, CCN1, ANXA1, KCNK15, LYPD3, SPRING1, CRY1, TLR5, ID3, CISH, FGF18, DDB2, ZNF296, CXCR4, JMJD6, USP53, INSYN2A, JAK2, KLF12, HMGCS2, GPATCH4, SLC25A27, INPP4B, ADGRG1, MYB, GADD45B, DNAH11, NET1, TXNIP, MT1X, KPNA3, TCEA2, LNX1, NABP1, PIM2, CYP4F3, NCOA5, EFHD2, SLC6A9, ATP10A, ELMO1, WDR1, REEP6, AP1G2, ZNF652, SNAI1, PLEKHA6, MMP16, TRIM22, CCNYL1, CAPN7, TSLIG3A, TMEM106A, PDE3B, SCRN1, POC5, C3orf70, ARL13B, MID1, TNFAIP3, ALDH3B2, NXN, SLC2A8, CECR2, FAM184B, ELAVL2, NCS1, POU2AF3, ARHGAP26, KLRG2, BFAR, NOA1, RALBP1, DGCR8, TWSG1, GATM, FGD4, RXRG, P3H4, STOM, FSTL3, NCCRP1, PRSS22, EVL, FOSL1, HOXC10, SEC24A, CALHM2, SMARCA1, INO80B, CLGN, CEP68, SLPI, SLC5A12, FAM216A, SEMA3C, ABCG1, ANG, NCMAP, ATP6V0A2, DPYSL2, TENM2, ABI3BP, KLK6, EGF, ASB1, CXXC5, RASGEF1A, CCNG2, SLC25A19, EPHB6, SPG7, ZSWIM5, WDR19, HS3ST3A1, SETBP1, ITGA5, RNF39, PLPP1, BATF, MMP15, PRCP, MARCHF3, RASGRP1, TM4SF1, QSOX1, HOOK1, ASAP2, LRIG3, CLDN8, SIK1, PMVK, CYP2S1, ACSL1, IDH1, ARID5B, ABCD1, ELAPOR2, ADGRB2, DCUN1D3, GRB14, LDLRAD4, CLMP, SERINC5, ACOT6, CRAT, ZNF436, ADGRA2, PCBP4, KCNH1, BBS10, HIVEP2, CTF1, PDE10A, CTNND2, MCL1, EFNA3, SLFN5, TTLL12, BLMH, TJP2, NPR3, DUSP5, ADRA2A, BCL2, ATG16L2, KLHL29, EAF2, STARD13, LRCH1, STS, BMP2K, TMEM86A, MED13L, MBTPS1, DCBLD1, PRKAB2, COX20, PNO1, CELSR2, RSPRY1, CYP51A1, UAP1, STX18, GNA12, CHD1L, PWWP2B, MTRF1L, ITPRIPL2, GRHL1, TRIB1, JARID2, SMAGP, FLT3, UBE2QL1, SLC7A8, BLNK, MDFI, SQLE, PLA2G12A, STYK1, EGR3, KLF9, PIAS3, GPD2, ADGRF4, ZNRF1, MARVELD3, TCF7L2, TIMM44, ZDHHC14, GJB2, NOD2, ERMAP, HS3ST6, CCBE1, TNS2, CABLES1, OTULINL, MAPT, LYAR, PNPLA2, LCMT1, FAM117B, RAB27B, FADS1, SFXN2, DOLPP1, PDZK1, TMBIM1, SLC2A14, GAS6, OR2B6, TGFA, GUCY1B1, SLC26A2, CCDC117, HES1, DDIT4, DYNLT3, ETS2, ACP2, COPRS, TUBA3E, POU3F1, CLCN5, SLC52A3, GPR87, ORAI3, CXCL12, SPATA13, NECTIN2, VEGFC, MORC4, PDXK, TPM4, TACSTD2, CHML, TMEM38B, ATG16L1, KLF3, TOB1, PTPRK, IER3, ERBB4, CPEB4, NDRG4, NAP1L4, FAM107B, ADAMTS17, PYGB, HR, TFPI2, ALKBH1, MCM10, CNTNAP1, P4HA2, FHOD1, CASP7, STAT6, CALD1, ADPRHL1, KITLG, PHLDA2, CORO2B, TBC1D2, CCN5, MIGA2, GGTA1, TMC4, CAB39, LEF1, NICN1, PLD5, TRIM14, TRIP10, RP1, LDHD, CAMK2N1, LARGE1, GADD45G, CDC42EP3, DTNA, PHACTR3, DOCK10, NANOS1, ZNF526, PREX1, MPV17L2, TP53, DDX21, EMC8, SLC35E2B, WWC1, SLC44A2, ZC3H18, PHLPP2, TBC1D3, SERTAD4, MREG, TRIM29, TRIM52, SLC25A33, LBP, TPCN1, PLAGL2, CCDC9, NBPF10, PTP4A3, SH3PXD2B, ZNF276, WTAP, VGLL1, NCAM2, FKBP5, ANK3, MAP7D2, KCTD6, LARP4, CRISPLD2, CACHD1, MICA, FUT3, BHLHE40, SLC43A3, RMC1, SLC40A1, KLHDC8B, BNIP3, OGA, URB1, ZNF532, CTC1, RASL10B, LDOC1, KLF2, RHPN2, WNT9A, ACTN1, KIF1C, CDV3, CA8, FN1, DUSP16, SUSD4, ATAD2, PLEKHS1, PITPNM2, ATXN7L1, TOR1AIP2, EPAS1, ARHGEF10, MXI1, GCNT1, NRARP, AHSA1, OSGIN1, PDSS1, BCAS1, TMEM63C, PUS3, EDEM2, PACSIN1, CLDN23, SGK3, ZNF100, EPHB3, KCNN4, IGF2BP2, RELT, KCNK5, ENOSF1, ARL15, GMIP, LGALSL, TGFBR2, AKAP13, NCKAP5, TMEM268, PLD1, CPAMD8, MPZL2, CHMP1B, SERPINA3, GTF2IRD2, IRS1, EFNA4, TMC7, CTDSPL, PGAP2, RDH16, SPTSSB, MYO1B, KIF26B, USP54, POF1B, ARMC12, GFER, PAX9, H2BC18, PDK4, LRRN2, DLG4, ZFHX3, FRY, STC2, SP110, CERS4, ZYX, WDR47, PRSS8, MXD4, PICK1, TAF13, MAB21L4, PYROXD2, FHIP2A, MTCL1, CIAPIN1, ABHD11, GALNT6, PREB, ITPKB, AMIGO2, OPLAH, ZER1, FZD1, NAALADL2, LYVE1, PAPSS2, MTMR4, NPNT, PANX1, SWAP70, NBPF14, PALMD, PDHA1, KRT32, SPATA33, PPT1, OGFRL1, P2RY2, RGCC, NR4A1, TSC22D1, CLIC1, INHBB, ABLIM3, SYT1, DUSP4, PRKD2, ZNF521, BEX4, TPM1, AVPI1, SPTBN2, ZBTB7C, GPR180, TUSC1, ZC3H12A, PEA15, PLCL1, LTV1, SIAH2, LHFPL6, SEMA3E, DTX1, REPS1, HMOX1, TSPYL2, FZD4, PISD, ARHGAP20, PCMTD2, BRI3BP, AMIGO1, MEGF8, GLUL, FMN1, GOT2, GPR139, ELF4, RAP2B, CDC20B, ARHGEF2, ATP6V1B1, DEGS1, CSAD, CNTNAP3, FBXO25, CSGALNACT2, JUN, DENND1B, FGD3, NR1D2, IL17RA, ADAMTS15, PNMT, DIXDC1, RBBP8, B3GALNT2, IL13RA1, MEX3D, BCAP29, DYRK3, SOX2, AJUBA, GAB1, RNF8, CFB, OVOL1, RFX5, NPEPPS, VGLL3, DOCK4, AR, HIVEP3, SYK, MOV10, SRXN1, EMP1, SERPINA6, TMPRSS11E, SCIN, MYC, PELI2, TTC9, ANXA6, LTBR, HERC5, ANKRD27, TACC2, NOG, SQOR, LPCAT3, SCAP, HNRNPA1, ARMC7, MBTD1, CLDN1, EDA2R, C5AR2, NIP7, TPRA1, ADAM22, STEAP2, SPATS2L, PGR, UACA, PPFIA3, MSRB1, WFS1, CILP2, ZNF341, GCA, CAPN8, FCHSD2, ANKRD26, FNBP1L, ACVR1, IGF1R, TGM1, MINK1, PIERCE1, PLCB1, CPEB3, SPHK1, IGFBP4, RAPGEFL1, PIGA, RPL12, UBE2O, LRRC1, ZFYVE21, GNAL, TCP11L2, ARHGAP42, ABHD6, KIZ, RABEP1, TBC1D3B, IL20, YAP1, MOCOS, GDPD5, MAML3, PNRC1, PDLIM1, N4BP3, KLHL38, LENG8, ADCY9, NEBL, SOX9, FITM2, DNAJC15, CASTOR2, CORO2A, VWA2, WDR54, OCLN, RAB11FIP1, MPP7, CDR2L, GBA2, TIMM22, KCNQ3, HMGCR, BCL7C, SLC7A11, PIP, ANO6, DLX3, RBP2, QPRT, RRAS2, SEMA4G, TIGD6, SP6, DLG5, RNGTT, ARRDC1, USB1, USP7, MRFAP1, MXD1, DSP, NKAIN1, FAM89A, AQP3, UST, HCN3, PMEPA1, CBLN2, SLC22A5, NBPF9, TENT4A, ACTB, NOCT, METTL25B, ERC1, DHCR7, ZMYND19, ETHE1, PAQR5, MTMR9, PATZ1, PARM1, ERN1, DLL1, SLC6A6, HCK, GTF3C6, IGSF3, BPIFB1, AP1S3, SRD5A1, HILPDA, DGKA, H2BC15, ZC3H7A, HERC3, FAM110C, ELOVL6, ANXA3, ZMAT4, TLE3, JUNB, FSIP1, AKT3, VCL, TGFBR3, MAP3K9, GLTP, CCL28, CD22, NFE2L3, HABP4, PER2, STAT5A, AACS, LYPD6, ZNF552, CWH43, ARAP2, ZNF184, AFMID, AIFM2, EFNA1, TUBB4A, MAPRE3, SEMA3G, ESR1, FTSJ3, ZP3, PAK1IP1, TBC1D8, NUPR1, TENT5B, IRS2, FAM171B, BRF2, INIP, SLCO5A1, PHF21A, SMOC2, KCTD3, SLC41A2, VPS18, CD74, BAK1, KLHL13, HOMER2, PDPR, CHST3, TBC1D3F, MARK1, SLC20A1, LMO7, CBS, WDR76, IL34, PDE12, C14orf93, TNFSF10, CHMP7, ADRB1, TNS3, ADD3, ACBD4, ANKS1B, HELZ2, TBCK, CMBL, SLC26A6, TP53BP2, ADGRG6, SDC2, RAMAC, FAM241A, TTC6, PPP1R37, PGAM5, CILK1, CYP4B1, RREB1, FBXO15, KIAA0232, F2R, JUP, TGFBR1, SNN, FOXA1, AGAP2, CTSO, TMEM70, CHST11, KLF10, ABCA1, RASAL1, ADGRG2, EEIG1, ATP2B4, FRMPD1, IRGQ, CLMN, ATP8A1, ANXA9, TMEM39A, RERE, ASPHD2, LRRC8A, TAP1, GOT1, SAMD4A, SRGAP1, ADGRF1, EMP2, HTR6, FURIN, VAV3, MFAP3L, SEC62, RAB26, OR1F1, LIPH, ITGB6, TMT1A, SEPTIN4, CAPN13, LMO4, CEACAM6, PPARGC1B, NOS1AP, ZFP36, PARP12, HIP1R, ITPR1, TMOD1, GSTM3, RAP2C, HEATR3, KYNU, FOS, HTRA1, MMUT, HOXC4, TTC39A, KIAA0930, ZNF579, PTPRM, GREB1L, DDR1, SGK1, DNAJB4, EPHA2, TMEM69, CCDC120, GFOD2, EGFR, CCNE1, FUZ, NAMPT, MYO1E, SECTM1, H3C13, CSRNP1, MACIR, SCNN1G, ZNF784, DYNC2I1, RND3, JAG1, MAN1A1, RASGRF2, EPB41L4A, RANGAP1, SPTLC3, CEACAM5, BIRC3, KLC1, SLC5A6, PLAUR, TRIM47, DNAJC6, PILRB, SMN1, EGR1, DBP, RIT1, INSIG1, BCL2L1, ELF5, RRP1B, ADCY1, PPFIBP2, OLFM2, ABCC4, EFEMP1, SGPP2, GLIS2, WT1, NPY1R, FZD5, FSCN1, GBP2, ABCD4, IFT38, MDGA1, CYBRD1, MACC1, NAGK, NMI, SLC2A10, KRT18, POGLUT2, MYOZ1, TRNP1, DTX2, CLPTM1L, MCOLN3, AKIRIN1, ATL2, C11orf24, UQCRC1, RGL3, PRRC1, C1orf226, LFNG, MANF, CGAS, ABCC12, E2F3, IL4R, SLC4A7, URB2, ZNF608, HAS3, DNAJB2, RSU1, PNP, RDH13, KCND2, TTL, GABRQ, B3GNT3, CEP290, EDN1, IGFL1, TMPRSS13, ENAH, MPRIP, GRB10, LOXL1, PTCHD1, B3GNT2, KLHL5, DENND2D, SLC41A1, FOXP1, DNER, CYP1B1, PLEKHG2, SLC15A2, TAOK3, ZFP36L1, SOX18, PLPP3, PAG1, EFNA5, SLCO4A1, FZD2, PFKFB4, WASHC2A, BEND3, ACVR2A, MOB3B, INAVA, VAMP1, MT1E, EFNB2, CDON, RBM20, PPP1R18, RERG, PPM1H, G6PC1, FAM43A, ARRDC3, CIART, PPP4R4, PPM1K, PCED1B, FOXJ1, TANC1, CAST, KCNG1, CRY2, MAML2, RBM18, SHB, PKP2, MFSD2A, PDZD2, TAF5L, GDF15, GSTP1, KDF1, NDRG1, MTSS2, GATA6, ERMP1, PPL, MGP, CKB, LMX1B, SRARP, PIK3IP1, GRPR, EPN3, CDH2, NIPAL3, STK39, CREBRF, ANO1, PLA2G2A, SPATA20, ING4, DDIAS, C2CD2L, CIB2, ITGAV, EDARADD, CASKIN2, THBS1, SLC4A11, IGFBP5, RIMKLB, ELF1, NOL6, RAB17, EXOC8, E2F1, KLHDC9, RHOBTB2, PREP, HS3ST3B1, SMOC1, CNKSR3, FERMT1, NFIL3, NFKBIA, PTPN12, GLDC, TMEM43, RPF2, C6orf141, AMOTL2, PLLP, ARF6, PLEKHB2, ARRB1, GPRC5B, SLC16A3, ELMO2, CLDN7, H2BC5, HLA-DRA, GALNT1, NRCAM, LMO3, CDR2, NR4A2, BAIAP3, MCM6, RRP36, FBXO32, PDPK1, TPBG, CCNO, HMGCS1, HDAC11, CPNE2, SLC22A23, ROPN1L, PPP1R3D, WWC2, CTDSP2, VPS9D1, NBEA, GALNT2, SLC38A12, S100A10, CCDC170, SMPD3, CHST15, COL12A1, LYPD1, HTT, REL, C3, MAP2, IRF2BP2, KIF5C, PCOLCE, ZBTB7B, GALT, FOXP4, CDK18, MICALL1, PCYT2, NEDD4, SLC16A6, MSN, ACSF2, PPP3CA, GPR146, CREB3L2, ACKR3, ATP8B2, BCAR1, BRMS1, FGD6, KLF5, NBPF12, EIF1AD, SRMS, KRT15, VPS52, SH3TC2, TXNRD1, SLC16A2, ENPP3, RUBCN, RAPGEF2, BCL3, SELENOS, BCL6, CUEDC1, RDH10, SYBU, STC1, C17orf58, AZGP1, SLC29A1, ARL4D, KIF12, GOLT1A, SYT11, CPT1C, GCH1, HSPA1B, CDKN1B, DCPH1, RIGI, EZR, CCL20, FAAH, CNN2, PDCD11, CCL2, CITED2, NOP53, TSKU, LRRC31, SLITRK4, SERPINH1, LMNA, STIP1, VIPR1, TTC21B, SLC30A1, BCL2L11, TGFB1, CFAP20, CYRIA, TCAF2, ITPK1, PPME1, F2RL1, RHOU, SMPDL3B, GADD45A, TRAF4, NXPH3, PDLIM3, LPCAT1, ABHD12, PUS1, BMPER, TOM1L2, HDAC5, SEC14L2, FERMT2, CYTH1, C1R, TSPAN18, PXYLP1, TRIM5, SPRY2, S100P, XYLT2, F3, FAM110A, PTGER4, KLF4, PIP5K1C, SPIRE1, MMP28, DYNLL1, SUSD6, ACSL4, MINDY1, PDGFA, ANXA2, EPB41L4B, HSD3B7, CARD19, COBL, ITSN1, ARHGEF37, ST6GALNAC4, RNF150, ELAPOR1, TSPAN33, CDC25A, OTUD6B, LIFR, FKBP10, PLEKHF1, RTN4RL1, AK4, TMEM229B, GRAMD1C, H2AC15, HMGXB3, GRK3, ITPRIP, DUSP14, RASEF, RETREG1, MISP, HEY2, ZMYM3, B4GALT5, USP31, FDPS, NEIL1, SLC34A2, CS, ERRFI1, SMCO4, SUSD3, STEAP4, FUT8, KIAA0319L, PRR15L, TRPC5OS, PXDN, CCNDBP1, SALL2, RGS2, PTK6, PIGV, CD59, HSPA4L, HSPA2, GAREM1, RAB40B, RNF14, PPRC1, TENM3, VCF1, CC2D2A, ELOC, MPHOSPH10, LRIG1, CFAP69, HHAT, BCL9L, GSDMC, DNAJA2, TFCP2L1, STAT1, CTNNBIP1, SNX30, PYDC1, DPYSL5, SLC7A2, RAB30, DDX24, LRRC59, NAV2, KANSL1L, TMEM35B, PRR15, RORB, PKDCC, ZC3HAV1, MLX, DHRS2, ITGAL, RASD2, KCNK6, GYG1, TAF1A, SCNN1A, TLCD1, ARL4C, SIK3, AP1B1, CASTOR1, TET3, DACH1, DNAJB1, OAS1, PPID, ESYT2, TINCR, MSI2, CD44, DOCK5, BIRC2, GAS2L1, KPNA4, BMPR1B, NT5DC3, ABRAXAS1, NXNL2, GINS2, ZIC2, SH3BP5, MAPRE2, THSD4, NEDD4L, SLC38A11, TOP3A, PLCD3, RIPPLY3, ANO9, TNIK, PRAME, SULT2B1, SYTL5, NOP16, DAPK2, NAIP, TBL1X, OVOL2, NAPA, RHOBTB1, MLLT3, MYEOV, OSBPL3, KCNE4, CLCF1, SPRED1, ATP6V0D1, FAM13A, KCTD2, ECE1, EFCAB12, PLIN3, SOX4, SNED1, RNF223, STAT3, PRKAR1B, CCND1, ACSS1, FBXO4, GJB3, P3H2, H2BC21, MYO10, OTUD7A, RNF122, IFITM2, CD24, LANCL3, CHKA, PCDH1, TOP1, ARL4A, TIGAR, KBTBD8, OTULIN, ABHD17C, FBXO21, HBP1, CEBPD, LDB1, TNFSF12-TNFSF13, SLC52A2, PRRT3, SLC60A2, FOXO4, SH3GL2, GRAMD2B, ADAMTSL5, DCAF8, TBC1D2B, MECOM, CHUK, PCDH19, TBC1D3G, DSEL, SIPA1L2, KCNMA1, PRKCD, ELOVL1, CADPS2, HECTD3, MRAS, MOGAT2, SFN, ELF3, ZNF44, NBPF1, PPP2CB, CGN, RARA, PFKFB3, PLXNA2, TMEM143, SHROOM2, MN1, CLDN4, EXOC2, UNC13D, METRNL, PKP1, FMOD, S100A14, MST1R, ISG20L2, VEPH1, ABCC11, GLYATL3, SLC2A12, PBX1, ARHGAP32, ASAP3, EHD4, RRAGC, TRMT44, IQCB1, GPC6, SMKR1, CTSC, LIF, ZNF774, CD9, MXRA7, TPRG1, MET, PIP4P2, VDR, GPD1L, EPHB4, C9orf152, ACOX1, SPRY1, PTAFR, SLC25A18, INPP5J, BBS1, ATP1A1, DLC1, RAB25, GPR153, SETD3, TMEM270, P4HA1, ARHGEF26, HLX, THBD, TGIF1, GATA3, AKNAD1, PAN2, NSDHL, SAMD8, GSKIP, PRRT2, UBL3, RAB31, ID1, CFHR3, INTS6, TBC1D20, CIRBP, TNFRSF1A, CDC42EP2, CEBPB, BAZ1A, SLITRK6, SMG9, IL6ST, CDKN2B, ASS1, GLS2, ZMAT1, LIG4, RIPK4, CCDC3, OLFML2A, RILPL2, GRPEL2, ARHGEF28, BAIAP2, YY1AP1, B4GALT1, ENPP5, PALS1, NTRK3, DIAPH1, MINDY2, CA2, YTHDF1, TGFB2, MAP3K1, XBP1, IDH3A, CAMSAP1, CLIP1, GPRC5A, RHOV, AFDN, ZSCAN30, DNAJC12, PRICKLE1, PTPRJ, DSC2, TRAF5, EFHD1, SLC36A1, NCEH1, CAV1, CRIM1, RTKN, TSPAN14, IGSF9, H2AC7, KL, ABHD1, PLEKHF2, PLK5, MAL, CBLB, BICDL1, KLKB1, DKK1, PLB1, H3C10, VASP, CALCOCO1, BAG3, CHST14, GIGYF1, EFHC1, DBI, SMAD6, ALOX5AP, ST3GAL1, TBC1D3H, ENTREP1, RAPH1, LAD1, NT5C2, PIK3R2, ARL2BP, LTBP1, RAB3B, BAMBI, NR1H3, MCCC1, EMG1, C3orf52, ATMIN, PLEKHG6, NMT2, SAT1, H2AJ, FHL3, ACAT2, GARRE1, ST6GALNAC1, ZDHHC23, YPEL2, ARHGEF6, ZFAND5, NYNRIN, MPPED2, ARMCX2, SLC39A14, FOXA3, ZNF750, LPCAT4, MVD, MMP25, RPS6KA6, WNT4, H4C9, SNAI2, AHDC1, TES, MALT1, CARF, MIPEP, NECAB1, SKIL, SPRY4, AVIL, PLK2, AGR3, C20orf96, SH3RF1, OLR1, ZNF189, PGPEP1, HIF1A, HSF4, EPHA4, MT2A, TNFRSF12A, DHCR24, FAXDC2, TRIM35, HROB, WIPI1, DAB2IP, EXOSC4, CDK14, TMEM79, NUMA1, GIPC1, DTX4, SLC29A2, LLGL2, NECTIN4, VLDLR, HPGD, AMD1, AMMECR1L, DGKD, S1PR2, BMP4, DHX40, STK24, HSD11B2, ELL2, SLC44A3, ZNF516, PPM1N, ZNF597, PRAG1, IFRD1, ESPN, GPSM2, ZNFX1, H2AC13, SLC35H1, MAT2A, ARFGAP3, MAVS, SELENBP1, FASTKD1, MSMO1, CHD5, NOTCH2, FREM2, CYP4F11, SSBP2, MCIDAS, DSG2, BASP1, DEPTOR, AK7, MEAF6, ANKRD22, EIF2D, FSTL4, NBR1, LMCD1, IL20RA, ELP2, LRRC26, SLC24A3, PKD1L1, GALNT14, LAMC2, TICAM1, NPY5R, UNC5B, IMPDH1, CAP1, FA2H, ST3GAL2, NELL2, RGL2, RUSC2, PITPNM3, BCL2L13, RASSF5, GALNT12, RBMS1, PI4K2A, SH2D3A, ZSWIM6, FAM53B, CCNP, FOXI1, CHORDC1, CPTP, SSTR2, MPPED1, HSPH1, NCALD, RHOBTB3, GRPEL1, STK3, LAMP3, BBX, SYT17, MYCBP2, BLCAP, KRT5, BTG2, ELOVL7, EPS8L1, ZNF319, AMFR, XPNPEP1, DGKE, CAMSAP3, KRT80, LCE3D, GGCT, ERP27, GFRA1, H4C4, E2F4, NR5A2, PMP22, MAP3K12, ZHX2, C9orf72, MICAL2, TSPAN12, PELI1, ORAI1, DEFB132, NUDT7, TRANK1, ZNF703, ASAP1, C1orf116, GABBR2, UQCRB, SDC1, DUSP3, TTC7A, PDE8B, SCUBE2, CXCL10, ARHGAP17, CACNA1H, EPB41, ZNF385A, GGT6, KRT4, TXNDC11, PXK, DONSON, RAB33B, FHDC1, STON2, NSMCE3, ZNF574, DYRK1B, DENND3, PRLR, SPOCD1, FUT2, MAP3K6, EPPK1, SPNS2, WDR91, CRABP2, IL17RE, TMEM8B, EHF, USP33, CSRP1, FBP1, N4BP2L1, SLCO4C1, A4GALT, C6orf132, RASA4, LZTFL1, IL6R, DGKH, LANCL1, HK2, ELOVL2, TGFB3, RAB35, LIN7B, SEMA3F, TCF7L1, RASSF2, ARHGAP21, PWWP3B, SORCS2, SCARA3, INSYN1, WHRN, KCNH3, AHR, ACOT7, DLX2, MIDN, LTBP4, CLCA2, LONRF1, GRIK4, CHD7, IL1R1, B4GALNT3, CDSN, HTR1D, SARS2, TNIP2, MT1F, AKAP1, MYLIP, TNFRSF10D, FUT4, NEK6, FBRSL1, NPC1, TOX3, GPR3, SERTAD1, PLCH1, SMURF1, SLC27A4, ACOT11, FAM20C, PPA1, ADA, TOMM40, MAP3K15, RMND1, TNFRSF21, TRERF1, MAFB, COA7, ATP9A, IRAK1, SERPINF1, NTSR1, HSPA1A, PCED1A, MIDEAS, NUAK2, ADGRL2, HOXC13, PGAP1, TBC1D10A, ROR1, FBXL3, TNS4, KDM6B, PXMP4, ICA1L, TSC22D2, TIPARP, ABHD3, EIF4B, RASGEF1B, SERPINB5, STXBP1, MARK2, C2orf68, NR1D1, ETV3, DOC2A, PRDM1, DNAJB9, PER1, ABHD14B, FGF2, DUSP8, MTSS1, SYNGR3, IDI1
Column: 12885_2015_1819_MOESM12_ESM.xls-Additional_file_12-GENE_ID

Genes (18): SERPINA3, MYC, VCL, LLGL2, ABCC4, GAPDH, EGF, EGFR, CXCL12, AR, THOC5, HMOX1, ZBTB16, NDRG1, ZYX, ZNF341, ESR1, FKBP5
Column: 12885_2015_1819_MOESM1_ESM.xls-Additional_file_1-SEQUENCES_OF_PRIMERS_USED_IN_THIS_REPORT

Genes (425): AHNAK, ELF4, IFRD2, MRTO4, HES1, MAN1A1, RAB26, MRFAP1, LHX4, SLBP, GPR37L1, OTULINL, ANO1, SKA1, ADCY3, NOLC1, THBS1, SSBP1, HSPB8, OLR1, KLF9, RARA, NR2C2AP, FADS3, GRAMD2B, INPP4B, GLS, IRF9, CADM1, RND1, SRARP, NIFK, SLC29A1, SALL2, ADCY9, TRIM8, CXCL12, POLQ, ARL4D, LCMT1, FANCG, CBLN2, CCL2, CCND3, AIMP2, BLM, MYB, METTL25, POLE2, HERC5, SERPINI1, ADGRG1, KYNU, CITED2, AUNIP, EZH2, LYSMD2, BBS4, TICRR, OSBPL7, CLIC6, HAUS8, KIF15, PPP4R4, LCP1, POP1, KLF2, LUM, UBE2T, RPA2, TPD52L1, CEBPD, CDCA5, CDKN2C, SLC39A14, CDCA4, GJA1, TRIP13, IGDCC3, CREB3L2, SERPINA6, HROB, CASP7, TSPAN33, TGFB3, CREB3L4, CLPSL2, TAF5L, RAI14, ATP1B1, RERG, TENT5B, PYROXD2, FKBP5, UCK2, SERPINA3, RBKS, FHL3, MCM10, STRBP, HCAR1, BCAS4, BMP4, TUBB, DDX39A, NDP, PGM1, FZD4, PHLDA2, EVA1C, SKA3, BYSL, OGFOD1, CDCA2, MYC, TBC1D31, FBXO32, LRP8, KCNJ11, PDCD11, TCF7L1, IGSF3, PLEK2, ACSL1, TMEM45B, DKC1, ASB13, PCMTD1, MATN2, KCNF1, ATAD2, NAGK, RCL1, PNMT, CMSS1, ACOX2, TK1, ARRB1, CCNA2, BAMBI, OLFM1, SLPI, LAD1, RDH16, EFNB2, DONSON, HASPIN, E2F2, CEP55, FXYD3, SPINK13, KIF20B, BRI3BP, GMPS, SEMA6A, ZMYND19, KCNG1, MPHOSPH10, KCTD6, EXOSC2, FEZ1, PIK3R1, DEGS1, MYO19, LHFPL6, PPFIBP2, TUBB6, IGFBP4, PACSIN1, C1orf115, TYMS, SIAH2, YIPF1, ABCC5, PPT1, KYAT1, STC2, SUSD3, MTAP, CSRNP1, CLDN23, RAPGEFL1, PDLIM1, DNAI7, NUMB, NRIP1, BUB1B, SLITRK4, SEMA3C, FAH, OSBPL10, SLC7A5, SPC25, DLL1, ABCG1, STAT5A, TENT5C, UBE2C, VASN, CHSY1, RAB31, P4HA2, GINS2, GNG11, FADS1, MCM2, CDKN1A, SGO1, DUSP1, LIN7B, CDC45, RASSF1, UBIAD1, TLCD3A, LPCAT3, METTL1, LRRFIP2, SIPA1L2, ZWINT, DDX21, TESK2, RFC2, NASP, WIPI1, MTFR2, ADD3, DPYSL2, CAPRIN2, ELF3, MICB, SGK3, PUS7, PGR, E2F7, MSRB3, MASTL, BICDL1, EPAS1, SNX24, EPB41L3, C1orf116, GAS6, NEIL2, NDC80, ESPL1, CMTM7, NET1, FLT4, KIF23, CHEK1, TGIF2, ID1, PCED1B, PLIN2, MKI67, GOLM1, TTLL12, SC5D, HSD11B2, ADAMTSL5, KCNMA1, TMEM109, LAMA3, CDCA8, GPSM2, PDXP, CYP27A1, EGFR, PFKP, SLC7A1, DDX10, OSGIN1, DISP1, CYB5A, CHPT1, CENPM, PLLP, ATP1A1, FUBP1, RFC3, ZBTB16, LARGE1, TSC22D3, DTL, CA12, PTGER3, SIRPA, AURKB, PPRC1, AMD1, HYLS1, TRPV4, HILPDA, ASF1B, OLFML3, RRS1, IRAK1, EPS15L1, SLC25A18, MAP6D1, CDC25A, POLA2, MAFB, RUNX1, FLRT3, NEK6, FZD2, UNG, CD44, ADM, ZIC2, TIPARP, RBP2, LTV1, DSCC1, TWNK, NHERF1, VTCN1, TPBG, LRRN2, KDM4B, NCR3LG1, GJB2, S100P, STMN3, FGD3, HOMER2, BNIP3, SLC25A15, ADAP2, SGK1, UTP4, SLC25A10, LIMK1, H2BC5, PRR15L, RAD51C, IMPDH1, RRP12, RIPPLY3, CARD19, NOD2, E2F1, FAM43A, MTHFD1, MCM7, SFXN2, MRAS, STMN1, SEPTIN4, NOP56, LYPD3, RAD54L, CARD10, PKMYT1, TM4SF1, LRRN3, PUS1, TACC3, MYEOV, POC1A, C9orf40, DDIT4, FHL2, ADAMTS8, TSC22D1, RBPMS2, RWDD2A, ELOVL3, SMIM11, GREB1, CTPS1, IL20RA, PMP22, RBM24, SOX13, TYRP1, MECOM, CHD1L, MCM5, PRIM1, BOP1, NDRG1, CDR2L, RAD51, CEP135, PBK, PCP4, EXO1, SEC14L2, ANXA3, LYAR, RUVBL1, NTAQ1, ZNF277, FSTL1, AP1S2, CAPN5, BOD1, SLC35A1, MKX, ITPK1, PDHB, SLC25A19, ANGPTL4, GRB10, PNPLA7, CENPA, CENPU, MELK, CHD5, PTGES, ST3GAL4, DCLRE1C, FKBP4, KIF2C, CDKN2D, CFAP206, ARHGEF6, PREX1, THOC5, AEN, TOMM40, ZFP36, MYADM
Column: 12885_2015_1819_MOESM5_ESM.xls-Additional_file_5-A_GENES_SIGNIFICANTLY_REGULATED_BY_P4_IN_COMPARISON_TO_VC_adj_P_0_01_IN_T-47D_CELLS

Paper: PMC4620010
